Gene lists read by software from the paper's tables and supplementary files (Rummagene). Names were converted to human gene symbols, whatever the organism studied; row order is not kept.

Genes (2499): A1BG, A1CF, A2M, AADAC, AAK1, ABAT, ABCA1, ABCA6, ABCC3, ABCC6, ABCD3, ABHD14A-ACY1, ABHD17A, ABHD2, ABI1, ABLIM3, ABRACL, ABTB3, ACAA2, ACACB, ACADM, ACADSB, ACADVL, ACAT1, ACKR3, ACO1, ACOX1, ACOX2, ACP5, ACSL1, ACSL5, ACSL6, ACSM2A, ACSM5, ACTB, ACTG1, ACTN1, ACTN4, ACTR2, ACTR3, ADAM12, ADAM19, ADAM9, ADAMTS1, ADAMTS4, ADAMTS9, ADAP2, ADAR, ADGRA3, ADGRE5, ADGRF5, ADGRG1, ADGRG6, ADGRL2, ADGRL4, ADH1A, ADH1B, ADH4, ADH5, ADH6, ADI1, ADM, ADSL, AFDN, AFF4, AFM, AFMID, AGMO, AGT, AGXT, AHCYL1, AHI1, AHNAK, AHR, AHSG, AIF1, AIG1, AK3, AK4, AKAP12, AKAP13, AKAP9, AKIRIN1, AKNA, AKR1A1, AKR1C1, AKR1C2, AKR1C3, AKR1C4, AKR1D1, AKR7A3, ALAD, ALAS1, ALB, ALCAM, ALDH1A1, ALDH1B1, ALDH1L1, ALDH2, ALDH3A2, ALDH4A1, ALDH5A1, ALDH6A1, ALDH7A1, ALDH8A1, ALDH9A1, ALDOA, ALDOB, ALKAL2, ALOX5AP, ALPL, AMBP, AMOTL2, ANAPC16, ANG, ANGPTL3, ANGPTL4, ANKHD1-EIF4EBP3, ANKRD12, ANKRD26, ANKRD36C, ANKRD44, ANKS1A, ANP32B, ANP32E, ANPEP, ANTXR2, ANXA1, ANXA2, ANXA2R, ANXA4, ANXA5, ANXA6, AOX1, AP2A2, AP2S1, APBB1IP, APBB2, APCS, APLP2, APOA1, APOA2, APOA5, APOB, APOBEC3C, APOBEC3G, APOC1, APOC3, APOC4, APOE, APOF, APOH, APOL1, APOL3, APOL6, APOLD1, APOM, APP, APRT, AQP1, AQP3, AQP9, AR, ARAP2, ARAP3, AREG, ARF4, ARF6, ARG1, ARHGAP15, ARHGAP21, ARHGAP23, ARHGAP25, ARHGAP29, ARHGAP30, ARHGAP4, ARHGAP45, ARHGAP9, ARHGDIB, ARHGEF1, ARHGEF10L, ARHGEF12, ARHGEF26, ARHGEF3, ARHGEF6, ARID1A, ARID4B, ARL10, ARL4C, ARL6IP1, ARL6IP5, ARPC1B, ARPC2, ARPC3, ARPP19, ARRB2, ARRDC3, ARSD, ART4, ASAP1, ASGR1, ASGR2, ASL, ASPH, ASS1, ASXL2, ATF3, ATF5, ATF6, ATF7IP, ATIC, ATM, ATN1, ATP13A3, ATP1A1, ATP1B1, ATP2A3, ATP2B4, ATP5F1B, ATP5F1C, ATP5F1E, ATP5MC2, ATP5MC3, ATP5ME, ATP5MF, ATP5MG, ATP5MK, ATP5PD, ATP5PF, ATP6V0B, ATP6V0E1, ATP6V1A, ATP8B2, ATRX, ATXN1, ATXN7, AZGP1, B2M, B3GALT2, B4GALT1, BAAT, BACE2, BAG3, BAIAP2, BAMBI, BASP1, BATF, BAZ2B, BBX, BCHE, BCL11B, BCL2, BCL6, BCLAF1, BCO2, BDH1, BDH2, BEX3, BHLHE40, BHMT, BHMT2, BICC1, BIN1, BIN2, BIRC3, BIRC6, BKGD, BLVRB, BMAL1, BMP2, BMPR2, BNIP3, BNIP3L, BPTF, BRD1, BRD10, BRI3, BSDC1, BST2, BTF3, BTG1, BTG2, BTN3A1, BTNL9, BUB3, C11orf96, C12orf57, C16orf54, C19orf53, C1QA, C1QB, C1QC, C1QTNF1, C1R, C1RL, C1S, C1orf162, C2, C3, C4BPA, C4BPB, C5, C5AR1, C5AR2, C5orf24, C6, C6orf62, C6orf89, C7, C8A, C8B, C9, C9orf78, CA2, CAB39, CADM1, CALCOCO2, CALCRL, CALD1, CALM1, CALM2, CALU, CAMK2N1, CAMK4, CAMSAP2, CANX, CAP1, CAPN15, CAPN2, CAPZA1, CAPZA2, CAPZB, CARD11, CARD8, CASP4, CASP8, CASS4, CAT, CAV1, CAV2, CAVIN1, CAVIN2, CBFB, CBL, CBLB, CBR1, CBX7, CCDC198, CCDC47, CCDC50, CCDC69, CCDC88A, CCDC88C, CCDC91, CCL14, CCL2, CCL21, CCL3L3, CCL4L2, CCL5, CCN1, CCN2, CCND1, CCND2, CCND3, CCNDBP1, CCNH, CCNI, CCNL2, CCR1, CCR2, CCR5, CCSER2, CD14, CD151, CD160, CD163, CD2, CD226, CD24, CD247, CD27, CD28, CD302, CD36, CD37, CD3D, CD3E, CD3G, CD4, CD40LG, CD44, CD47, CD48, CD5, CD52, CD53, CD55, CD59, CD6, CD63, CD69, CD7, CD81, CD84, CD8A, CD8B, CD9, CD93, CD96, CDC14A, CDC42, CDC42BPA, CDC42BPB, CDC42EP1, CDC42EP3, CDC42EP4, CDC42SE2, CDH1, CDH2, CDH5, CDK6, CDKN1A, CDKN1B, CDKN1C, CDO1, CDR2, CDV3, CEBPB, CEBPD, CELF1, CELF2, CEMIP2, CEP170, CEP85L, CERK, CES1, CES2, CFAP36, CFB, CFH, CFHR1, CFHR3, CFHR4, CFHR5, CFI, CFL1, CFL2, CFLAR, CFP, CHCHD10, CHD2, CHD3, CHD7, CHDH, CHP1, CHPT1, CHRD, CHST11, CHST15, CHST4, CHURC1, CIRBP, CISH, CITED2, CITED4, CKAP4, CKLF, CLDN1, CLDN10, CLDN14, CLDN4, CLDN5, CLDN7, CLEC14A, CLEC1B, CLEC2B, CLEC2D, CLEC3B, CLEC4G, CLEC4M, CLEC7A, CLIC1, CLIC4, CLIC5, CLIP4, CLK1, CLMN, CLN8, CLPP, CLU, CMBL, CMC1, CMTM3, CNBP, CNKSR3, CNN3, CNOT12, CNOT6L, CNTLN, CNTNAP3B, CNTRL, COBL, COBLL1, COL18A1, COL27A1, COL4A1, COL4A2, COLQ, COMMD6, COMT, COPRS, CORO1A, CORO1C, CORO2A, COX17, COX5B, COXFA4, CP, CPB2, CPEB4, CPM, CPN2, CPS1, CPVL, CREB5, CREBBP, CREBRF, CREG1, CREM, CRHBP, CRIM1, CRIP2, CRK, CRLF3, CRP, CRYAB, CRYL1, CRYZ, CRYZL1, CSAD, CSDE1, CSF1R, CSK, CSNK1G2, CSPP1, CST3, CST7, CTBP1, CTBP2, CTC1, CTDSP2, CTDSPL, CTNNA1, CTNND1, CTSB, CTSC, CTSD, CTSH, CTSL, CTSS, CTSW, CTTN, CTTNBP2NL, CXADR, CXCL1, CXCL12, CXCL16, CXCL6, CXCL8, CXCR4, CXCR6, CXorf38, CYB561A3, CYB5A, CYB5R3, CYBB, CYCS, CYFIP1, CYFIP2, CYLD, CYP1A2, CYP20A1, CYP27A1, CYP2A13, CYP2B6, CYP2C18, CYP2C19, CYP2C8, CYP2C9, CYP2D6, CYP2E1, CYP2J2, CYP3A4, CYP3A5, CYP3A7-CYP3A51P, CYP4A11, CYP4F2, CYP4F3, CYP51A1, CYP8B1, CYRIA, CYRIB, CYSTM1, CYTH1, CYTIP, DAAM1, DAB2, DAPK1, DARS1, DAXX, DAZAP2, DBI, DCDC2, DCN, DCP1A, DCPS, DCXR, DDAH1, DDHD1, DDIT4, DDX17, DDX23, DDX24, DDX5, DDX6, DECR1, DEF6, DEFB1, DEK, DENND1B, DENND1C, DENND2A, DENND2D, DEPP1, DGAT2, DGKA, DHCR24, DHRS1, DHTKD1, DIAPH1, DIP2A, DLC1, DLL1, DNAJB1, DNAJB14, DNAJB6, DNAJC22, DNASE1L3, DNMT1, DOCK10, DOCK11, DOCK2, DOCK8, DPP4, DPYS, DPYSL2, DR1, DSP, DST, DSTN, DUSP1, DUSP2, DUSP3, DUSP6, DYNC1I2, DYNLL1, DYNLL2, DYNLT1, DYRK2, EAF1, EBPL, ECE1, ECH1, ECHDC2, ECHDC3, ECHS1, ECI1, ECI2, EDN1, EDNRB, EEF1A1, EEF1B2, EEF1D, EEF1G, EEF2, EEIG1, EFCAB14, EFNA1, EFNB1, EFNB2, EGFL7, EGFR, EGR1, EHBP1, EHD1, EHD3, EHHADH, EI24, EIF1, EIF3D, EIF3E, EIF3F, EIF3G, EIF3H, EIF3K, EIF3L, EIF3M, EIF4A2, EIF4B, EIF4G3, ELF1, ELF3, ELK3, ELL2, ELMO2, ELOVL5, ELOVL6, EMB, EMCN, EML4, EMP1, EMP2, ENAH, ENG, ENO2, ENPP1, ENTPD5, EOMES, EPAS1, EPB41L2, EPB41L4B, EPC1, EPCAM, EPHA2, EPHB4, EPHX1, EPHX2, EPN1, ERAP1, ERAP2, ERBB3, ERCC5, ERG, ERGIC2, ERN1, ERRFI1, ESAM, ESD, ESYT1, ETFA, ETFB, ETNK2, ETS1, ETS2, EVI2A, EVI2B, EVI5, EVL, EXOC3L2, EZR, F11R, F12, F2, F5, F7, F8, F9, FABP1, FADS1, FAH, FAM107A, FAM107B, FAM114A1, FAM117A, FAM13A, FAM171A1, FAM177A1, FAM20A, FAM78A, FAM89B, FAU, FAXDC2, FBL, FBP1, FBXL2, FBXO32, FBXO33, FCER1G, FCGR2A, FCGR2B, FCGR3A, FCGRT, FCMR, FCN1, FCN2, FCN3, FERMT2, FERMT3, FGA, FGB, FGD3, FGD4, FGFR1, FGFR1OP2, FGFR2, FGFR3, FGG, FGL1, FGL2, FGR, FH, FILIP1, FILIP1L, FKBP11, FKBP1A, FKBP5, FLI1, FLNA, FLNB, FLOT1, FLT1, FLT4, FMNL1, FMNL2, FMO3, FMO5, FN1, FNBP1, FNDC3B, FNIP2, FOS, FOSB, FOXA2, FOXC1, FOXO3, FOXP1, FRMD4A, FSCN1, FST, FSTL3, FTCD, FTH1, FTL, FUS, FXYD1, FXYD2, FXYD5, FXYD6, FYB1, FYB2, FYCO1, FYN, FZD4, G0S2, G3BP1, G3BP2, G6PC1, GAB3, GABARAPL1, GADD45A, GADD45B, GADD45G, GALM, GALNT1, GALNT10, GALNT15, GALNT4, GAMT, GARRE1, GAS2L1, GATA3, GATA4, GATM, GBA3, GBP1, GBP2, GBP5, GC, GCC2, GCLC, GCSH, GDF15, GDI1, GFI1, GGH, GGNBP2, GHR, GIMAP1, GIMAP2, GIMAP4, GIMAP6, GIMAP7, GJB1, GK, GLCCI1, GLIPR1, GLS, GLUD1, GLUL, GLYAT, GLYATL1, GMFG, GMIP, GNA11, GNA13, GNAQ, GNE, GNG11, GNG12, GNG2, GNG5, GNMT, GNPNAT1, GNPTAB, GNS, GOLGA4, GOLGA8A, GOLGA8B, GOLGB1, GOLIM4, GOLM1, GOT1, GOT2, GPAM, GPBP1, GPCPD1, GPD1L, GPR171, GPR183, GPR65, GPRIN3, GPT2, GPX1, GPX3, GPX4, GRAP2, GRB10, GRB14, GRB2, GRHPR, GRINA, GRK2, GRK6, GRN, GSN, GSPT1, GSTA1, GSTA2, GSTK1, GSTO1, GSTP1, GTF2I, GTF3A, GTPBP10, GUK1, GYG1, GYPC, GYS2, GZMA, GZMB, GZMK, GZMM, H1-0, H1-10, H2AZ2, H3-3B, H6PD, HAAO, HABP2, HADH, HADHB, HAGH, HAL, HAMP, HAO1, HAO2, HAPSTR1, HBA1, HBA2, HBB, HBEGF, HCK, HCLS1, HCST, HDGF, HDLBP, HEBP1, HECA, HEG1, HELB, HELZ, HERPUD2, HES1, HEXIM1, HGD, HGFAC, HHEX, HIBCH, HIC1, HIF1A, HIGD1A, HIGD2A, HIPK1, HIPK2, HIVEP2, HJV, HK1, HLA-A, HLA-B, HLA-C, HLA-DMA, HLA-DMB, HLA-DPA1, HLA-DPB1, HLA-DQA1, HLA-DQB1, HLA-DRA, HLA-DRB1, HLA-DRB5, HLA-E, HLA-F, HLF, HMCES, HMGB1, HMGB2, HMGCL, HMGCS2, HMGN1, HMGN5, HMOX1, HNMT, HNRNPA0, HNRNPA1, HNRNPA1L2, HNRNPA3, HNRNPC, HNRNPD, HNRNPDL, HNRNPH1, HNRNPLL, HNRNPUL1, HNRNPUL2, HOMER2, HOOK3, HOPX, HP, HP1BP3, HPD, HPGD, HPN, HPR, HPX, HRG, HSBP1, HSD11B1, HSD17B11, HSD17B12, HSD17B13, HSD17B2, HSD17B4, HSD17B6, HSDL2, HSP90AA1, HSP90AB1, HSP90B1, HSPA1A, HSPA6, HSPA8, HSPB1, HSPD1, HSPE1, HSPH1, HUWE1, HYAL1, HYAL2, ICOS, ID1, ID2, ID3, IDH1, IDS, IER3, IER5, IFI16, IFI27, IFI44L, IFI6, IFIT3, IFITM1, IFITM10, IFITM2, IFITM3, IFNGR1, IFNGR2, IGF2, IGFBP1, IGFBP2, IGFBP4, IGFBP7, IGSF6, IKZF1, IKZF2, IKZF3, IL10RA, IL12RB1, IL13RA1, IL16, IL18, IL18R1, IL18RAP, IL1B, IL1R1, IL1RAP, IL1RN, IL23R, IL27RA, IL2RG, IL32, IL33, IL33R, IL4R, IL6R, IL6ST, IL7R, INHBB, INPP1, INPP4A, INPP4B, INPP5D, INSIG1, INSR, IPCEF1, IQGAP1, IRAK3, IRAK4, IRF1, IRF2BP2, IRS2, ISG20, ITGA1, ITGA5, ITGA9, ITGAL, ITGAX, ITGB1, ITGB2, ITGB5, ITIH1, ITIH2, ITIH3, ITK, ITM2A, ITPKB, ITPKC, ITPR2, ITPR3, ITPRID2, ITPRIP, ITPRIPL1, ITSN1, IVD, IVNS1ABP, JADE1, JADE2, JAK1, JAK3, JAML, JCHAIN, JDP2, JMJD1C, JUN, JUNB, JUND, JUP, KANK1, KANK2, KANSL1, KARS1, KAT2B, KAT6B, KCNAB2, KCTD12, KCTD3, KDELR1, KDELR2, KDM2A, KDM5A, KDM6B, KDR, KDSR, KHDRBS1, KHSRP, KIAA1217, KIF21B, KIF2A, KIF5C, KIFC3, KLF10, KLF12, KLF13, KLF15, KLF4, KLF7, KLF9, KLHL28, KLKB1, KLRB1, KLRG1, KLRK1, KMT2A, KMT2E, KNG1, KPNA5, KPNB1, KRT18, KRT19, KRT7, KRT8, KTN1, LAG3, LAMA5, LAMB2, LAMC1, LAMP2, LAPTM4A, LAPTM5, LARP1B, LARP4, LATS2, LAX1, LBH, LBP, LCK, LCP1, LCP2, LDB2, LDHA, LDHB, LDLRAP1, LEAP2, LECT2, LEF1, LEPR, LEPROT, LEPROTL1, LGALS4, LGALS9, LGMN, LIFR, LILRB2, LIMA1, LIMCH1, LIMD2, LIMS2, LIPC, LITAF, LIX1L, LMAN1, LMNA, LMO2, LNPEP, LONP2, LPAR2, LPIN1, LPXN, LRG1, LRIG1, LRP5, LRP6, LRRC8A, LRRFIP1, LRRFIP2, LSM14A, LSP1, LTB, LTB4R, LTBR, LTK, LUC7L3, LY9, LYAR, LYN, LYVE1, LYZ, MACF1, MAEA, MAF, MAFB, MAFF, MAGI1, MALT1, MAN1A1, MAN1A2, MAN1C1, MAOA, MAOB, MAP1B, MAP1LC3B, MAP3K13, MAP3K6, MAP4K1, MAPK1, MAPK13, MAPKAPK2, MARCKS, MARCKSL1, MASP1, MASP2, MAST4, MAT1A, MAT2B, MATR3, MBD2, MBL2, MBNL1, MBNL2, MBNL3, MCAM, MCCC2, MCF2L, MCFD2, MCL1, MCUB, MDFIC, MECP2, MED1, MEF2C, MEF2D, MEIS2, MERTK, METTL9, MFHAS1, MFSD2A, MGAT4A, MGAT5, MGLL, MGP, MGST1, MGST2, MICAL1, MID1, MIDN, MIER1, MIMS2, MINDY2, MKNK1, MLF2, MLLT3, MLLT6, MLXIPL, MMRN1, MMRN2, MMUT, MOB1A, MORF4L2, MPC1, MPC2, MPDZ, MPEG1, MPHOSPH8, MPRIP, MPST, MPZL3, MRC1, MRO, MRPL10, MS4A4A, MS4A6A, MS4A7, MSI2, MSMO1, MSN, MSRB2, MST1, MT1A, MT1E, MT1F, MT1G, MT1H, MT1M, MT1X, MT2A, MTARC2, MTCL2, MTERF4, MTF2, MTFP1, MTHFD1, MTHFS, MTRFR, MTSS1, MTTP, MTUS1, MUC6, MXI1, MYADM, MYBL1, MYCBP2, MYCT1, MYH10, MYH9, MYL12A, MYLIP, MYLK, MYO10, MYO1B, MYO1C, MYO1F, MYO5A, MYO6, MYRF, MZT2B, N4BP2, N4BP2L2, NACA, NACA2, NADK2, NAMPT, NAP1L1, NAP1L4, NAV1, NAV2, NBEAL2, NCAM1, NCK2, NCKAP1, NCKAP1L, NCOA4, NCOA7, NCOR2, NCR3, NDRG2, NDUFB6, NDUFC1, NDUFC2, NDUFS2, NECTIN2, NEDD4L, NEDD9, NEK7, NET1, NFATC2, NFE2L1, NFIA, NFIB, NFIC, NFIL3, NFIX, NFKBIA, NFKBIZ, NHERF1, NHERF2, NHSL3, NIBAN1, NIBAN2, NID1, NIN, NIPBL, NIPSNAP1, NKTR, NLRC3, NLRC5, NLRP1, NNMT, NOP53, NOS3, NOSIP, NOSTRIN, NOTCH4, NPAT, NPC1, NPC2, NPDC1, NPM1, NPR1, NR0B2, NR1D2, NR2F1, NR2F2, NR3C1, NR4A2, NR5A2, NRG1, NRP1, NRP2, NSA2, NSD3, NSMCE3, NSUN6, NTN4, NUAK1, NUCB1, NUDT16, NUMB, NUP210, NUPR1, OAF, OAT, OAZ1, OBSL1, OCLN, ODF2L, OFD1, OGA, OGT, OIT3, ONECUT2, ORAI1, ORM1, ORM2, ORMDL1, OSBPL11, OSBPL1A, OSBPL8, OSMR, OST4, OXNAD1, P2RX5, PABPC1, PABPC3, PACS1, PAG1, PAH, PAICS, PALM, PALM2AKAP2, PALMD, PAPSS2, PARP1, PARP14, PARP15, PARP8, PATJ, PAWR, PAXX, PBLD, PBX4, PBXIP1, PCBD1, PCBP2, PCDH17, PCED1B, PCGF2, PCK1, PCK2, PCNP, PCNX1, PCNX2, PCYOX1, PDCD1, PDCD4, PDE2A, PDE4B, PDE4D, PDE7A, PDGFB, PDGFC, PDIA5, PDK4, PDLIM1, PDLIM2, PDLIM5, PEA15, PEBP1, PECAM1, PECR, PELI1, PEMT, PEPD, PERP, PFDN5, PFKFB3, PFN1, PGGHG, PGK1, PGRMC1, PGRMC2, PHACTR2, PHC2, PHC3, PHF1, PHF20, PHGDH, PHIP, PHLDA1, PHLDB2, PHTF2, PHYH, PID1, PIEZO2, PIK3C2A, PIK3CD, PIK3IP1, PIK3R1, PIK3R5, PIM1, PIM2, PIM3, PIP4K2A, PIPOX, PITPNB, PITPNC1, PKHD1, PKM, PKP4, PLA2G2A, PLAAT3, PLAAT4, PLAUR, PLCG1, PLCL2, PLEKHA2, PLEKHF1, PLEKHG1, PLG, PLGLB1, PLIN2, PLIN5, PLK2, PLOD1, PLOD2, PLP2, PLPP3, PLS3, PLSCR1, PLSCR4, PLTP, PLXDC1, PLXDC2, PLXNA2, PLXNA3, PLXNB1, PLXNB2, PMEPA1, PNISR, PNPLA2, PNPLA3, PNRC1, PNRC2, POC1B, POLE3, POLR1E, POLR2J3, POLR3GL, POMP, PON1, PON2, PON3, POR, PPARA, PPARGC1A, PPDPF, PPFIBP1, PPIF, PPM1K, PPP1CB, PPP1R12A, PPP1R16B, PPP1R18, PPP1R1A, PPP1R2, PPP1R3B, PPP2CB, PPP2R2B, PPP2R5C, PPP4R3B, PRAP1, PRCP, PRDM1, PRDM2, PRDX3, PRDX4, PRDX5, PRDX6, PREX1, PREX2, PRF1, PRG4, PRKACB, PRKAR1A, PRKCB, PRKCH, PRKCQ, PRMT2, PRNP, PROC, PROS1, PROX1, PROZ, PRPF38B, PRPF8, PRR13, PRR5, PRRC2B, PRRC2C, PRRG4, PRSS23, PRXL2A, PSAP, PSAT1, PSD3, PSD4, PSIP1, PSMA5, PSMB10, PSMB8, PSMB9, PSME1, PSTPIP1, PTAFR, PTBP3, PTDSS1, PTGDR, PTGER2, PTGER4, PTGR1, PTK2, PTK2B, PTMA, PTMS, PTP4A1, PTP4A2, PTPN12, PTPN2, PTPN22, PTPN4, PTPN7, PTPRB, PTPRC, PTPRCAP, PTPRF, PTPRK, PVRIG, PXDC1, PXDN, PXMP2, PYHIN1, QDPR, QKI, QPRT, RAB11A, RAB13, RAB17, RAB20, RAB27A, RAB29, RAB31, RAB3IP, RAB7A, RAB8B, RABGAP1L, RAC1, RAC2, RACK1, RAD21, RAD23B, RAMP2, RAMP3, RAN, RAP1A, RAP1B, RAPGEF1, RAPGEF5, RARRES2, RASA1, RASA2, RASA3, RASAL3, RASD1, RASGRF2, RASGRP1, RASGRP2, RASIP1, RASSF4, RASSF5, RB1CC1, RBFOX2, RBL1, RBL2, RBM3, RBM38, RBM47, RBM8A, RBMS1, RBMS2, RBMS3, RBMX, RBP1, RBP4, RBP5, RBPJ, RBPMS, RCAN1, RCAN3, RCL1, RCN1, RCSD1, RDH16, RDX, REEP6, REL, RELN, RESF1, REST, RETREG1, RFLNB, RGCC, RGL1, RGN, RGS1, RGS10, RGS14, RHOB, RHOBTB3, RHOH, RHOJ, RHOU, RICTOR, RIDA, RIPOR1, RIPOR2, RNASE1, RNASE6, RNASET2, RND3, RNF125, RNF128, RNF13, RNF130, RNF144B, RNF145, RNF152, RNF157, RNF19A, RNF213, RNF220, RNF44, RNPEPL1, ROBO4, ROCK2, RORA, RORC, RPA2, RPGR, RPL10, RPL10A, RPL10L, RPL11, RPL12, RPL13, RPL13A, RPL14, RPL15, RPL17, RPL17-C18orf32, RPL18, RPL18A, RPL19, RPL21, RPL22, RPL23, RPL23A, RPL24, RPL26, RPL27, RPL27A, RPL28, RPL29, RPL3, RPL30, RPL31, RPL32, RPL34, RPL35, RPL35A, RPL36, RPL36A, RPL36A-HNRNPH2, RPL36AL, RPL37, RPL37A, RPL38, RPL39, RPL4, RPL41, RPL5, RPL6, RPL7, RPL7A, RPL8, RPL9, RPLP0, RPLP1, RPLP2, RPS10, RPS11, RPS12, RPS13, RPS14, RPS15, RPS15A, RPS16, RPS17, RPS18, RPS19, RPS2, RPS20, RPS21, RPS23, RPS24, RPS25, RPS26, RPS27, RPS27A, RPS28, RPS29, RPS3, RPS3A, RPS4X, RPS4Y1, RPS5, RPS6, RPS6KA3, RPS6KA5, RPS7, RPS8, RPS9, RPSA, RRBP1, RSBN1, RSBN1L, RSL1D1, RSRP1, RTN4, RUFY3, RUNX1, RUNX2, RUNX3, S100A13, S100A14, S100A16, S100A4, S100A6, S100A8, S100A9, S100B, S100PBP, S1PR1, S1PR4, SAA1, SAA2, SAA4, SACM1L, SAMD3, SAMD9, SAMD9L, SAMSN1, SAR1B, SARAF, SASH1, SASH3, SAT1, SAT2, SATB1, SC5D, SCARB1, SCARB2, SCCPDH, SCD, SCML1, SCML4, SCP2, SDC1, SDC2, SDC3, SDC4, SDHA, SDHB, SDHC, SDHD, SDS, SEC14L1, SEC62, SELENBP1, SELENOF, SELENOP, SELENOT, SELL, SELPLG, SEMA4D, SEMA6A, SEPTIN1, SEPTIN10, SEPTIN6, SEPTIN7, SEPTIN9, SERP1, SERPINA1, SERPINA10, SERPINA11, SERPINA3, SERPINA4, SERPINA5, SERPINA6, SERPINA7, SERPINB6, SERPINC1, SERPIND1, SERPINE1, SERPINF1, SERPINF2, SERPING1, SERPINH1, SESN1, SET, SETD7, SF1, SF3A1, SF3B1, SF3B2, SFMBT1, SFRP5, SGK1, SH2D1A, SH2D2A, SH3BGRL2, SH3BGRL3, SH3BP1, SH3BP4, SH3D19, SH3KBP1, SH3PXD2A, SHANK3, SHE, SHISA5, SHMT1, SHTN1, SIDT1, SIGIRR, SIPA1, SIRPA, SIRPG, SIT1, SKAP1, SKP1, SLA, SLAMF1, SLAMF6, SLAMF7, SLC10A1, SLC12A2, SLC12A7, SLC13A5, SLC17A4, SLC17A9, SLC19A2, SLC22A1, SLC22A7, SLC23A2, SLC25A13, SLC25A37, SLC25A4, SLC25A47, SLC27A2, SLC27A3, SLC27A5, SLC2A2, SLC2A3, SLC35E2B, SLC37A4, SLC38A1, SLC38A2, SLC38A3, SLC38A4, SLC39A14, SLC40A1, SLC43A3, SLC4A10, SLC4A7, SLC5A1, SLC7A2, SLC7A5, SLC7A6, SLC7A8, SLCO1B1, SLCO1B3, SLCO2B1, SLFN12L, SLFN5, SLPI, SLTM, SMAD3, SMAD6, SMAP1, SMAP2, SMARCA1, SMARCA2, SMCHD1, SMG1, SMIM14, SMOC1, SMTN, SNRNP200, SNRPD2, SNTB2, SNX20, SNX3, SNX9, SOCS1, SOCS2, SOCS3, SOCS6, SOD1, SOD2, SON, SORBS1, SORBS2, SORD, SORL1, SOS1, SOWAHC, SOX18, SOX4, SOX7, SOX9, SP100, SP110, SP140, SP140L, SP4, SPAG9, SPARC, SPARCL1, SPATA13, SPATS2L, SPCS3, SPINT2, SPN, SPOCK2, SPP1, SPP2, SPRED1, SPRY1, SPRY4, SPTBN1, SPTSSA, SPTY2D1, SQSTM1, SRD5A1, SREK1, SRGAP1, SRGAP2B, SRGN, SRPX, SRSF11, SRSF2, SRSF3, SRSF5, SRSF7, SSBP3, SSH2, SSR2, ST13, ST3GAL1, ST3GAL6, ST6GAL1, ST6GALNAC3, STAB1, STAB2, STAT1, STAT3, STAT4, STAT5B, STAU1, STC1, STIM1, STIM2, STING1, STK10, STK17A, STK17B, STK26, STK39, STK4, STMN3, STN1, STOM, STT3B, STX12, STX16, STX7, SULT1A1, SULT2A1, SUN2, SUSD3, SVIP, SWAP70, SYBU, SYK, SYNE2, SYNPO, SYNRG, SYT7, SYTL1, SYTL2, SYTL3, SZRD1, TACC1, TACSTD2, TAF3, TAF7, TAGAP, TAL1, TANK, TAP1, TAPBP, TARS3, TAT, TBC1D10C, TBC1D31, TBC1D9, TBCC, TBL1XR1, TBX21, TC2N, TCEA3, TCEAL4, TCEAL9, TCF4, TCF7, TCF7L1, TCF7L2, TCIM, TDO2, TEAD1, TEK, TENT5A, TENT5C, TERF2IP, TESC, TESPA1, TF, TFPI, TFPI2, TFR2, TGFB1, TGFBI, TGFBR3, TGM2, TGOLN2, THAP12, THBD, THBS1, THEM4, THEMIS, THUMPD1, TIE1, TIMP1, TIMP2, TIMP3, TINAGL1, TIPE1, TJP1, TJP2, TLCD4, TLE1, TLE4, TLE5, TLK1, TLR2, TLR4, TM4SF1, TM4SF18, TM4SF4, TM4SF5, TM7SF3, TMA7, TMBIM6, TMC6, TMC8, TMCC3, TMEM109, TMEM131L, TMEM170A, TMEM176A, TMEM176B, TMEM192, TMEM205, TMEM213, TMEM220, TMEM243, TMEM273, TMEM37, TMEM44, TMEM47, TMEM51, TMEM59, TMEM71, TMEM97, TMF1, TMIGD2, TMPRSS2, TMSB10, TMSB4X, TMT1A, TMX4, TNF, TNFAIP1, TNFAIP2, TNFAIP3, TNFAIP8, TNFRSF10B, TNFRSF12A, TNFRSF14, TNFRSF1A, TNFRSF1B, TNFRSF25, TNFSF12, TNFSF8, TNIK, TNRC6A, TNRC6B, TNRC6C, TNS1, TNS2, TNS3, TOB1, TOMM7, TOP1, TOR1AIP2, TOX2, TP53I11, TP53INP1, TP53INP2, TPD52, TPI1, TPM1, TPM3, TPM4, TPP1, TPT1, TRADD, TRAF1, TRAF5, TRAM1, TRAT1, TRIB1, TRIM14, TRIM22, TRIM38, TRIO, TRIOBP, TRIP10, TRIR, TSC22D1, TSC22D3, TSC22D4, TSEN54, TSHZ2, TSKU, TSPAN18, TSPAN3, TSPAN5, TSPAN6, TSPAN7, TSPYL1, TSPYL2, TST, TTC38, TTC39B, TTC39C, TTN, TTPA, TTR, TUBA4A, TUBB, TUBB6, TXK, TXN, TXNIP, TYROBP, UACA, UAP1, UBA52, UBAC2, UBALD2, UBASH3A, UBB, UBE2D2, UBE2D3, UBXN1, UCP2, UFC1, UGCG, UGDH, UGGT1, UGT2B10, UGT2B15, UGT2B4, UGT2B7, UHMK1, UNC13D, UPB1, UPP1, UPP2, UQCRQ, URI1, USP13, USP36, UTRN, UXT, VAMP2, VAPA, VASH1, VAV1, VCAN, VCL, VDAC1, VEGFA, VEGFB, VIM, VKORC1, VMP1, VNN1, VPS13C, VPS37B, VSIG4, VSIR, VTN, VWF, WARS1, WAS, WASL, WDR26, WDR31, WDR74, WDR82, WEE1, WIPF1, WNK1, WSB1, WWC2, WWTR1, XDH, XPO1, XPO6, XRCC6, YBX3, YES1, YME1L1, YPEL5, YWHAB, YWHAE, YWHAQ, YWHAZ, YY1, ZAP70, ZBED3, ZBED4, ZBTB1, ZBTB10, ZBTB11, ZBTB16, ZBTB20, ZBTB38, ZBTB4, ZBTB40, ZBTB44, ZC3H13, ZC3H6, ZC3HAV1, ZCCHC24, ZEB2, ZFAND5, ZFHX3, ZFP36, ZFP36L1, ZFP36L2, ZKSCAN1, ZMIZ1, ZNF101, ZNF207, ZNF281, ZNF292, ZNF331, ZNF430, ZNF462, ZNF503, ZNF609, ZNF652, ZNF655, ZNF778, ZNF831, ZNF90, ZNF91, ZNHIT1, ZSWIM6, ZZEF1
Column: EMS83302-supplement-Suppl_Data_Table_1.xls-Cluster_3-GeneSymbol
Caption: (MaVECs), hepatic stellate cells and myofibroblasts, Kupffer cells, and immune cells (Fig. 1b-d and **Supplementary Data Table 1**)

Paper: PMC6687507 (part 2 of 10)
